Paper: PMC4627897
Source: Rummagene, which extracts columns of genes from supplementary tables. Genes are given as human symbols even where the study used another organism, and not in the table's order.

Column: v1.xml-Table_I-Phenotypic_Marker
Genes (9): CD86 PTPRC SPN CD44 FCER2 CD27 CD80 CR2 CD19
